Paper: PMC12465288
Gene lists read by software from the paper's tables and supplementary files (Rummagene). Names were converted to human gene symbols, whatever the organism studied; row order is not kept.

Column: 12864_2025_11984_MOESM3_ESM.xlsx-WHO_cone_FZ_FG_hybrids-Unnamed_4; 12864_2025_11984_MOESM4_ESM.xlsx-WHO_cone_FZ_FG_hybrids-Unnamed_4
Genes (6): F8, F7, ATP5PF, F2, F3, F5
